Paper: PMC7815781
Source: Rummagene, which extracts columns of genes from supplementary tables. Genes are given as human symbols even where the study used another organism, and not in the table's order.

Column: 41467_2020_20599_MOESM4_ESM.xlsx-Figure_3F-Unnamed_0
Genes (5): NT5E HAVCR2 CD244 CD160 TNF

Column: 41467_2020_20599_MOESM4_ESM.xlsx-Figure_4B-Unnamed_0
Genes (5): IFNG GZMB TNF ENTPD1 LAG3

Column: 41467_2020_20599_MOESM4_ESM.xlsx-Supplemetary_Fig_5C-Unnamed_0
Genes (8): TNFRSF4 TNFRSF18 ICOS CTLA4 IFNG NT5E FOXP3 TNF
